Paper: PMC8678272
Gene lists read by software from the paper's tables and supplementary files (Rummagene). Names were converted to human gene symbols, whatever the organism studied; row order is not kept.

Column: Table3.XLSX-Annotation-Gene_Symbol
Caption: Click here for additional data file
Genes (1491): AAK1, AAMDC, ABCA3, ABCD1, ABCG1, ABHD17C, ACAA2, ACACB, ACADL, ACADM, ACADVL, ACBD3, ACE, ACER2, ACIN1, ACKR1, ACO2, ACOD1, ACP2, ACSL1, ACSL5, ACSS2, ACTA1, ACTA2, ACTB, ACTC1, ACTG2, ACTN2, ACTN4, ACVR2B, ADAM8, ADAMTSL3, ADAR, ADH5, ADIG, ADIPOQ, ADK, ADSS1, AEBP1, AFDN, AFF1, AGAP1, AGAP3, AGER, AGPAT2, AGRN, AHCTF1, AHDC1, AHNAK, AIF1, AIFM2, AK1, AK3, AKAP5, AKAP9, ALAS2, ALCAM, ALDH3B1, ALDOA, ALDOC, ALG5, ALMS1, ALOX5, ALOX5AP, AMDHD2, AMIGO2, AMOTL1, ANGPTL4, ANK3, ANKHD1, ANKRD1, ANKRD10, ANKRD11, ANKRD12, ANXA3, AOC3, AP1AR, AP4S1, APEX1, APLP2, APOA1, APOBEC1, APOC1, APOD, APOE, APP, APPBP2, AQP5, ARAP2, ARF3, ARG1, ARG2, ARGLU1, ARHGAP21, ARHGAP22, ARHGAP44, ARID1A, ARID2, ARL11, ARL4A, ARL4D, ARL6IP4, ARMC8, ARPC1B, ARRDC4, ART3, ASAP2, ASCC1, ASPRV1, ATG101, ATG9B, ATM, ATP11A, ATP2A1, ATP2A2, ATP2B1, ATP5F1A, ATP5F1E, ATP5MC2, ATP5MG, ATP5MK, ATP5PD, ATP5PO, ATP6V0A2, ATP6V1D, ATP8A1, ATRAID, ATXN2, ATXN7L3B, AVPI1, B3GALNT2, B9D1, BACH1, BACH2, BAD, BAHCC1, BBX, BCL11B, BCL2L1, BCL2L11, BCL9L, BEX4, BIK, BLOC1S1, BLOC1S4, BMAL1, BORCS8, BPIFA1, BPIFB1, BRD2, BRD4, BRWD1, BSCL2, BUD31, CA3, CACNA2D1, CAD, CADPS2, CALM2, CALR, CAMP, CAMTA1, CASC3, CASZ1, CAV2, CBFB, CBR1, CBR4, CBX3, CCDC12, CCDC33, CCDC86, CCDC92, CCL11, CCL2, CCL3, CCL4, CCL5, CCL8, CCN1, CCN2, CCNB1, CCNC, CCND1, CCND2, CCNL1, CCNYL1, CCSER2, CD14, CD163L1, CD177, CD200, CD248, CD274, CD300LF, CD33, CD3D, CD3E, CD3G, CD44, CD47, CD52, CD53, CD74, CD83, CD8B, CDC20, CDC25A, CDC42BPB, CDC7, CDCA2, CDCA3, CDCA8, CDH13, CDH16, CDKN1C, CDKN2C, CDKN3, CDO1, CEBPB, CELF1, CELF2, CEMIP2, CENPF, CENPT, CEP170, CEP170B, CFAP45, CFAP69, CFD, CGRRF1, CH25H, CHAC1, CHAD, CHCHD10, CHD1, CHD2, CHD3, CHD4, CHD7, CHERP, CHPT1, CHURC1, CIART, CIB2, CIDEA, CIDEC, CIRBP, CISD1, CIT, CKAP2, CKLF, CKM, CKMT2, CLASRP, CLDN3, CLDN5, CLDN6, CLEC1A, CLEC2D, CLEC4D, CLEC4E, CLEC7A, CLIC3, CLIC4, CLIP2, CLK4, CLOCK, CLTC, CMIP, CMPK2, CMTM4, CMTM8, CMYA5, CNOT6, CNRIP1, CNTNAP4, CNTRL, COA4, COL12A1, COL15A1, COL18A1, COL1A1, COL20A1, COL23A1, COL3A1, COL4A1, COL4A2, COL4A3, COL5A1, COL6A3, COL8A1, COPG1, COQ10A, COQ10B, CORO1A, COTL1, COX20, COX6A2, COX6B1, COX6C, COX7A1, COX7A2, COX7A2L, COX7B, CP, CPA3, CPM, CPSF1, CPSF7, CPT2, CPXM1, CRABP2, CRAMP1, CRAT, CREB3L2, CREB5, CREBBP, CRIPT, CRLS1, CRTC1, CRTC3, CRY2, CRYAB, CRYL1, CRYZ, CSF1, CSF3R, CSRNP1, CSRP2, CSRP3, CTDSP1, CTSH, CTSS, CUTA, CX3CL1, CX3CR1, CXADR, CXCL1, CXCL10, CXCL16, CXCL17, CXCL2, CXCL9, CXCR4, CYB5A, CYB5R3, CYP27A1, CYP2E1, CYP51A1, CYTH1, CYTIP, DAAM1, DAB2, DAB2IP, DAG1, DAP3, DAPK2, DBI, DBP, DCN, DCPH1, DCTN3, DCTPP1, DCXR, DDIT4, DDR2, DDX21, DDX24, DDX27, DDX46, DDX6, DEDD2, DENND1C, DES, DGAT1, DGAT2, DHRS7, DHRS7B, DHX32, DICER1, DIDO1, DKK3, DLG5, DMKN, DNAH8, DNAJC15, DPEP2, DPP4, DPT, DPYSL3, DRAM2, DST, DUSP1, DUSP11, DUSP2, DVL1, DYNC2LI1, DYNLT2B, E2F2, ECD, ECHS1, ECI1, ECI2, ECM1, ECSIT, EDN1, EEF1A1, EEF1A2, EEF1AKMT1, EEF2, EEIG2, EFNA5, EFNB1, EGLN3, EIF3A, EIF3D, EIF4A2, EIF4EBP2, EIF4H, EIF5, ELOF1, ELOVL1, ELOVL5, ELOVL6, EME1, EMILIN2, EMP2, EMP3, EMSY, ENC1, ENO3, ENPP4, ENSA, ENTPD2, EP400, EPB41L3, EPN2, EPRS1, EPS15L1, ERCC5, ERGIC3, ERLIN1, ERLN, ESD, ESM1, ESRRA, ETFA, ETFB, ETFDH, ETFRF1, EXOC4, EZH2, F13A1, FABP3, FAHD2A, FAM20B, FAM222B, FAM229B, FAM3A, FAS, FAT1, FBLN2, FBXO32, FBXO41, FCGR2B, FDPS, FFAR3, FGA, FGR, FHIP2B, FKBP4, FLII, FLNA, FLNB, FLNC, FLRT2, FLRT3, FMO1, FMO3, FMOD, FN1, FNBP1, FNDC10, FNDC3B, FNDC5, FNIP1, FOS, FOSB, FOXJ3, FOXP1, FSTL1, FUS, FXYD3, FYB1, G0S2, G3BP2, GAA, GADD45B, GALNT1, GAP43, GAPVD1, GARIN1A, GATA6, GATAD2B, GCHFR, GDF10, GEMIN6, GET3, GFOD1, GGCX, GIGYF1, GIT2, GJB2, GJB6, GKAP1, GLG1, GLIPR1, GLRX3, GMFG, GNA13, GNG2, GNG5, GNGT2, GNL3, GNS, GOLGA1, GOLGA2, GOLGB1, GPATCH8, GPD1, GPIHBP1, GPNMB, GPR171, GPSM1, GPX3, GPX4, GRB7, GREM1, GRN, GRPEL1, GSE1, GSK3B, GSPT1, GSTA4, GSTK1, GSTM5, GSTT1, GSTT2, GSTZ1, GTF2I, GTSE1, GUCA1A, H1-2, H2AC12, H2AC13, H2AC15, H2AC20, H2AC21, H4C8, HADHB, HAGHL, HAL, HAMP, HAVCR2, HCAR2, HCST, HDAC4, HDAC5, HDC, HDDC2, HDHD2, HEATR1, HELZ2, HERC2, HES1, HIC1, HILPDA, HINT2, HINT3, HK2, HM13, HMGB1, HMGCL, HMGCS1, HMOX1, HNRNPA0, HNRNPH1, HNRNPK, HNRNPM, HNRNPUL2, HOOK3, HOPX, HOXA5, HOXC6, HP, HPX, HRC, HSD17B12, HSD17B7, HSP90AA1, HSP90AB1, HSP90B1, HSPA1A, HSPA8, HSPB1, HSPB6, HSPB7, HSPB8, HSPG2, HSPH1, HTATIP2, HTR2B, HTRA1, HTRA3, ID1, IDH3A, IDH3G, IER3, IFFO2, IFIT2, IFITM1, IFT172, IGF1R, IGF2, IGF2BP2, IGFBP2, IGSF1, IL15RA, IL16, IL18R1, IL1A, IL1B, IL1R2, IL1RN, IL33R, IL6R, IL7R, ILDR2, IMMP2L, INAFM1, INF2, INHBA, INMT, INO80C, INO80D, INPP5D, INPP5K, INSR, IPO4, IPO9, IQGAP1, IRAG2, IRAK1, IRAK3, IREB2, IRF1, IRS2, IRX3, IRX5, ISCA1, ITGA11, ITGA3, ITGA5, ITGB6, ITM2A, ITPR3, JAML, JPT2, JUND, KCNA6, KCNK1, KDM2A, KDM3A, KDM6A, KDM6B, KHDRBS1, KHK, KIF1A, KIF1B, KIF22, KIF23, KIF2C, KIRREL1, KLC4, KLF13, KLF2, KLF6, KLF7, KLF9, KLHDC3, KLHL41, KLHL6, KLRD1, KMT2A, KMT2C, KMT2D, KMT2E, KMT5A, KRAS, KRT14, KRT16, KRT17, KRT23, KRT6B, KRT8, KRTDAP, KY, LAMA5, LAMB2, LAMC1, LAMP3, LAMTOR2, LARGE2, LARS1, LBP, LCN2, LDAF1, LDAH, LDHB, LETMD1, LGALS1, LGALS4, LGALS7, LGI3, LIMA1, LIMCH1, LIPH, LLGL2, LMNB1, LMNB2, LMTK2, LPIN2, LPL, LPP, LRAT, LRP2, LRRC15, LRRC23, LRRFIP1, LRTOMT, LSM12, LSM8, LST1, LTBP4, LTF, LUC7L, LUC7L3, LUZP1, LY6E, LY86, LYPD2, LZTS2, MACROD1, MACROH2A1, MAFG, MAK16, MAN2A1, MAN2A2, MAP1B, MAP1LC3A, MAP1LC3B, MAP2, MAP6, MAPK6, MAPT, MARCHF2, MARCKSL1, MARK2, MAST3, MAST4, MAT1A, MATN4, MATR3, MB, MCEE, MCEMP1, MCM4, MCRIP2, MDM2, MDN1, MEA1, MED21, MED30, MED31, MEF2C, MEFV, MEGF8, MFF, MFHAS1, MGLL, MGMT, MGP, MGST1, MGST3, MICALL1, MICALL2, MIEN1, MKI67, MKLN1, MLEC, MLF1, MLF2, MLLT3, MMP10, MMP12, MMP13, MMP14, MMP2, MMP3, MMP9, MMRN2, MOCOS, MON2, MOXD1, MPC2, MPO, MRAP, MRAS, MRPL11, MRPL12, MRPL20, MRPL48, MRPL55, MRPS11, MRPS18C, MRPS31, MRPS7, MS4A7, MSI2, MSR1, MSRB1, MTAP, MTCH1, MTCH2, MTCL1, MTCL2, MTNR1A, MTNR1B, MTPN, MTX3, MUC1, MUC5B, MUSTN1, MX2, MXD1, MXD4, MYBPHL, MYH11, MYH6, MYH8, MYH9, MYL1, MYL11, MYL12B, MYL3, MYL4, MYL7, MYL9, MYLK, MYO10, MYO5A, MYO5B, MYO5C, MYOM1, MYOM2, MYOZ2, MYZAP, NAB1, NAPSA, NAV1, NBL1, NCOR1, NCSTN, NDRG1, NDST1, NDUFA1, NDUFA6, NDUFAF1, NDUFB10, NDUFB2, NDUFB3, NDUFB5, NDUFB6, NDUFB9, NDUFC1, NDUFS2, NDUFS4, NDUFS6, NDUFV3, NECTIN3, NEDD4L, NEMF, NEU1, NFAT5, NFATC3, NFE2, NFIB, NFIC, NFIX, NFKBIA, NFKBIZ, NHERF2, NID1, NID2, NIPBL, NIPSNAP3B, NISCH, NKG7, NLRX1, NOA1, NOP10, NOP56, NOP58, NOTCH1, NPHP4, NPPA, NR2F2, NRCAM, NRG4, NSA2, NSF, NUAK2, NUDT19, NUDT21, NUDT7, NUDT8, NUP210, NUP214, NUSAP1, OGA, OGT, OLIG1, ORM1, ORM2, OSCP1, OSM, OSMR, OSR1, OSR2, OST4, OTX1, OXLD1, P2RX5, P2RY14, PACS2, PACSIN2, PAK4, PALM2AKAP2, PALS1, PAM16, PAMR1, PANK1, PAOX, PAPOLA, PAQR9, PARM1, PARP14, PARVG, PBRM1, PBXIP1, PCCA, PCDH17, PCDH19, PCDHGC4, PCGF6, PCOLCE2, PCP4L1, PDAP1, PDE1B, PDE4DIP, PDE6H, PDGFRA, PDGFRB, PDGFRL, PDHB, PDIA3, PDK4, PDLIM4, PDPK1, PDS5A, PDS5B, PDXK, PDXP, PEBP1, PER1, PER2, PER3, PET100, PEX16, PF4, PFDN4, PFKL, PFKM, PGAM2, PGAP2, PGK1, PGLYRP1, PGP, PHACTR4, PHC2, PHF20, PHF20L1, PHLDA1, PHYHD1, PI16, PIEZO1, PIGP, PIGQ, PIGS, PIK3R1, PILRA, PIM3, PINK1, PIP5K1A, PJA2, PKIG, PKN2, PKP4, PLA1A, PLAC8, PLAT, PLEC, PLEKHA5, PLEKHB1, PLEKHF1, PLEKHM2, PLIN2, PLIN4, PLK1, PLP2, PLPP3, PLXNA2, PLXNB2, PMM1, PNISR, PNPLA2, PNPLA3, POC1B, POGK, POLR1A, POLR1H, POLR2H, POU2F1, POU5F2, PPARG, PPBP, PPCDC, PPIG, PPM1D, PPM1L, PPP1CA, PPP1R12A, PPP1R1A, PPP1R3B, PPP2R5E, PPP3R1, PPRC1, PRC1, PRDX5, PRG4, PRKACB, PRKCSH, PROK2, PROSER1, PRPF8, PRRC2A, PRRC2B, PRRC2C, PRRX1, PRUNE2, PRXL2A, PRXL2B, PRXL2C, PSAP, PSMD7, PSME2, PSTPIP1, PTGIS, PTGS1, PTP4A2, PTPN18, PTPRD, PTPRE, PTPRF, PTPRS, PUM1, PVALB, PVR, PXMP2, PYGL, QDPR, R3HDM1, RAB12, RAB1B, RAB8B, RABGAP1, RABL6, RAC2, RACK1, RAI14, RANBP1, RAPGEF5, RASA1, RASAL2, RASL12, RASSF2, RAVER2, RBFOX2, RBM20, RBM28, RBMS1, RBP1, RBP2, RBP7, RBPJL, RCOR1, RCSD1, RDH12, RDH14, REG3G, RGCC, RGL1, RGMA, RGS10, RHOB, RHOBTB1, RHOD, RHOG, RICTOR, RIDA, RIIAD1, RILPL2, RIMS2, RIN1, RIPOR2, RIPPLY3, RNF130, RNF168, RNF216, RNF6, RPL22L1, RPL27A, RPL31, RPL39L, RPL3L, RPLP0, RPP14, RPS24, RPS27A, RRBP1, RREB1, RRP1B, RSAD2, RSL24D1, RTKN2, RUVBL1, RYR2, S100A1, S100A13, S100A16, S100A4, S100A8, S100A9, SAA1, SAFB, SAMD9L, SAMSN1, SARAF, SAYSD1, SCAF1, SCAF4, SCARA5, SCARF2, SCGB1A1, SCGB3A1, SCGB3A2, SCN3A, SCNM1, SCNN1B, SCNN1G, SCP2, SCRIB, SDHAF1, SDHAF3, SDHB, SEC14L3, SEC61A2, SELENOP, SELENOS, SELL, SELP, SEMA4B, SEMA5A, SERBP1, SERPING1, SERTAD2, SESTD1, SETD5, SFRP1, SFTPA1, SFTPB, SFTPD, SGK1, SGK3, SGO1, SH3PXD2A, SH3TC2, SIRPA, SKI, SKIL, SKP1, SKP2, SLAMF9, SLC10A6, SLC1A3, SLC1A4, SLC22A1, SLC24A3, SLC25A1, SLC25A19, SLC25A20, SLC25A37, SLC26A4, SLC27A2, SLC29A1, SLC2A3, SLC2A4, SLC31A2, SLC38A2, SLC38A5, SLC39A14, SLC39A8, SLC40A1, SLC46A3, SLC4A1, SLC4A7, SLC66A3, SLC6A2, SLC6A6, SLC6A8, SLC7A11, SLC9A8, SLF2, SLIRP, SLIT2, SLN, SLX4, SMAD3, SMAD6, SMAGP, SMARCAD1, SMC1A, SMG1, SMIM12, SMIM8, SMO, SMOC1, SMPDL3A, SNAI2, SNAPC4, SNCA, SNCG, SNTA1, SNX27, SNX30, SOD2, SORT1, SOX4, SOX7, SP110, SP5, SPATA24, SPCS3, SPEF1, SPEN, SPHK1, SPON2, SPOP, SPPL2A, SPRR1B, SPRR2D, SPSB1, SPTBN1, SQLE, SRGN, SRL, SRM, SRP14, SRP9, SRPK1, SRRM2, SRRT, SRSF2, SRSF3, SRSF5, SRSF7, ST3GAL6, STARD4, STAT2, STAT3, STX8, SUCLG1, SULT1A1, SUMO1, SUZ12, SVEP1, SYNE1, SYNE2, SYNGR1, SYNM, SYNPO, TAF1D, TAGLN, TANGO2, TARDBP, TBC1D20, TBL1X, TCAP, TCF25, TCF4, TCOF1, TDRD7, TEAD1, TEF, TENM4, TES, TEX261, TFCP2L1, TFF2, TFPI, TFRC, TGFBR3, TGS1, THAP12, THBS2, THG1L, THOC2, THRSP, THSD4, THY1, TIMM8B, TIMP2, TINAG, TIPE2, TKT, TLCD1, TLE4, TM6SF1, TMEM100, TMEM120B, TMEM141, TMEM160, TMEM184A, TMEM201, TMEM204, TMEM205, TMEM218, TMEM242, TMEM256, TMEM38B, TMEM45B, TMEM63A, TMEM63B, TMEM9B, TMPRSS2, TNC, TNF, TNFAIP3, TNFRSF21, TNN, TNNC1, TNNC2, TNNI3, TNNT1, TNNT3, TNRC6A, TNRC6B, TNRC6C, TNS1, TNS3, TOMM40L, TOMM7, TPCN1, TPM2, TPR, TPT1, TRAPPC1, TRAPPC6B, TREM2, TRIB3, TRIM2, TRIM26, TRIM56, TRIM8, TRIO, TRIOBP, TRPS1, TRRAP, TSC2, TSC22D1, TSC22D3, TSHZ1, TSLIG1, TSPAN17, TSPAN4, TTC14, TTC28, TTC3, TTLL3, TTN, TUBA1A, TUBB2B, TUFT1, TWSG1, TXNIP, TYROBP, UBA5, UBC, UBD, UBE2L6, UBE2O, UBL4A, UBR4, UBR5, UBTF, UCP1, UGCG, UNC13B, UNC5B, UPF1, UPK3BL1, UQCC5, UQCRB, UQCRH, USE1, USO1, USP2, USP33, USP37, USP48, UXT, VAMP8, VARS1, VASN, VAT1, VCP, VEGFA, VEPH1, VGLL4, VMA21, VPREB3, VPS16, WAPL, WARS1, WARS2, WASHC3, WBP1L, WDR45B, WDR75, WFDC2, WNK1, WWC1, WWP1, WWTR1, XAF1, YKT6, ZBTB17, ZBTB7A, ZC2HC1A, ZC3H13, ZC3H7A, ZCCHC7, ZDHHC21, ZEB2, ZFC3H1, ZFHX3, ZFP36, ZGRF1, ZMAT3, ZMIZ1, ZMYM6, ZMYND11, ZMYND8, ZNF292, ZNF318, ZNF326, ZNF467, ZNF692, ZSWIM7, ZZEF1
